Source: Rummagene, which extracts columns of genes from supplementary tables. Genes are given as human symbols even where the study used another organism, and not in the table's order.

Genes (16): ALOX15, ALOX5, BMP2, CNPY3, CSF1, CXCL11, DOCK9, DPP9, ERAS, FOSL1, GAB3, MARVELD1, PARVG, RXRG, TLR7, TRIP6
Column: 12931_2015_Article_305.nxml--Protein_names
Caption: according to manufacturer’s protocol and analyzed by immunoblotting method to detect selected proteins (Table **3**)  Primary antibodies used for immunoblottingALOX5ALOX15BMP2CNPY3CSF1CXCL11DOCK9DPP9ERASFOSL1GAB3MARVELD1PARVGRXRGTLR7TRIP6

Paper: PMC4673746
